Paper: PMC6374490
Source: Rummagene, which extracts columns of genes from supplementary tables. Genes are given as human symbols even where the study used another organism, and not in the table's order.

Column: 41419_2019_1395_MOESM6_ESM.docx-0-gene
Caption: of miR-210-3p, we investigated potential targets of miR-210-3p. We compared the transcript patterns of hEM1**5**  Supplementary Table 5
Genes (27): ANLN, ARHGAP11A, ARID2, BARD1, BMAL2, BRIP1, DLGAP5, DLL4, DOP1A, GDF15, HMMR, KIF11, KIF14, KIF18A, KNL1, LZTS1, MATCAP2, MYOCD, NCOA2, NRIP1, PLK4, POLQ, RPS6KA6, SLIT2, TRIM59, ZNF23, ZNF367
